Source: Rummagene, which extracts columns of genes from supplementary tables. Genes are given as human symbols even where the study used another organism, and not in the table's order.

Genes (17): BCL2L1 CCR5 CFB CSF2RB FASLG HMOX1 HSPA1A IL2RA IRF1 NCF1 NFKBIA NQO1 SELENOP TLR2 TNFAIP3 TNFRSF1B TP53
Column: jir-14-6085.nxml--Genes
Caption: in the blood and in the brain of AD patients as compared to controls (**Table 2**)  Comparison of Genes Upregulated in the Blood of AD Patients (FC>1.5, p<0.01, Figure 3) and in Post-Mortem Samples of AD Brain from the GSE122063 Microarray Data SetFrontal CortexFCInflammation genesBCL2L1CCR5CFBCSF2RBFASLGIL2RAIRF1NFKBIATLR2TNFAIP3TNFRSF1BTP53Redox genesHMOX1HSPA1ANQO1NCF1SEPP1

Paper: PMC8612672
